Paper: PMC7744012 (part 4 of 5)
Gene lists read by software from the paper's tables and supplementary files (Rummagene). Names were converted to human gene symbols, whatever the organism studied; row order is not kept.

Column: mmc5.xlsx-Table_4_1_Total_NK_cell_DEG-Table_4_1_Differentially_expressed_genes_in_NK_cells_between_patient_groups
Caption: course of disease compared with those that develop ARDS (Figure 2 ; Figures S3A–S3C; **Table S4**)  Table S4. Differential Expression Gene List and Gene Ontology List Comparing Severe and Moderate and Severe and Recovering for NK Cells, Related to Figure 2
Genes (614): CCNH, JAK1, STK17B, CNOT6L, NDUFC2, PFN1, IFI35, PSAP, APOL6, HERC5, REX1BD, PHF11, SEC61G, H2AZ1, PSME1, SP110, HSH2D, PRF1, LCK, CD2, TIMP1, RPL36A, SMDT1, WARS1, HSPA8, VCL, RPS29, IL18RAP, HINT1, PSMB6, IRF1, PJA2, DDX60, NFE2L2, NCOA3, ATP8A1, DCXR, ZCCHC2, EPC1, HNRNPA1, TMEM243, QKI, ARCN1, SSR2, UXT, FNDC3B, RNASEK, MRPL41, SP100, PPP1R14B, VAV3, TYROBP, PHACTR2, EIF3F, NUB1, TNKS2, AMD1, CD8A, NDUFA6, USP15, RHOH, ANAPC11, KLF6, RPLP0, TYMP, NDUFA13, C16orf54, CREM, RPL3, DDX3Y, NDUFV2, C1orf162, LRRC75A, CEBPD, RPS7, BNIP2, NHP2, LSM7, TSC22D3, PRDX2, IFNGR1, ATL3, SATB1, DYNLT1, YBX1, RPS14, SH2D2A, AFF1, KLRC4, GCHFR, STAT4, S100A10, PPP6R3, SIAH2, FYN, CD55, CANX, HERC6, OAS2, LAG3, RPL26L1, ATG3, HBA1, NPAT, NRDC, SUN2, TMEM131L, SYF2, RPL10, SSR4, SPTBN1, FBXW5, RPS5, POLE4, ATP6V0E2, S100A11, ISG20, RAMP1, UCP2, HSPE1, MT-ND1, AK2, HINT2, CTSS, CD3G, VAPA, RIGI, ZAP70, DOCK10, CD38, MIB2, GNG5, ARPC5L, FGFBP2, PIK3R1, TBC1D10C, IFIT3, BANF1, RPL35A, CMIP, CALR, FCRL6, CD69, BTG2, CLEC2D, MRPL11, SARAF, NUCB2, RPSA, RAP2A, PSMA3, PPP1R18, CD3D, RAB11FIP1, RPS10, SMCHD1, TMIGD2, NDUFA11, PDIA6, LAMP1, IFNG, GMFG, NMI, NICOL1, EIF6, MGAT4A, UTRN, TMSB10, ABI3, PTPRC, CIRBP, COXFA4, HLA-A, DDX60L, HLA-DRB1, SERP1, ATP5MF, CIAO2B, ZDHHC20, N4BP1, PSMB8, EIF1, ADAM10, RPS19, SON, PPP1CA, PPIB, TGFB1, PARP8, VIM, NOP10, ARPC2, ROMO1, CD320, PLCL2, ATOX1, PFDN5, TRAM1, PTPN6, EIF3L, IFITM1, JUND, RASA2, CARD16, MT2A, H1-10, SETD3, CBLB, RBM39, STAT1, DNAJC3, CMPK2, NFKBIA, PTPN11, YME1L1, HSPD1, GGA2, RPS4X, TOMM7, CD164, RPL19, SRM, BTF3, RPS3A, CD52, FHL3, NOP53, RAB8B, SAR1A, ARAP2, SYNGR1, RSAD2, MYL6, DRAP1, TNFRSF18, ZC3H12A, SPART, SMAP2, TNFRSF4, RPL11, NACA, IFI6, UQCRQ, ACTB, GZMB, PDIA3, STAT2, RPL37A, XAF1, ARPC4, IFI16, DTX3L, SETX, HSPA5, TM9SF2, SH3BP1, MX1, EVI2A, PIK3IP1, HAVCR2, RPL34, COX6C, ATM, DDIT4, CD81, LAMTOR4, SSR3, RIPOR2, RPS27A, NDUFAF3, UPP1, TMEM165, PDIA4, GBP5, FTH1, GNLY, TSPO, TRIR, CEMIP2, NCR3, LUC7L3, TMEM258, PSMB3, ATF7IP, GZMH, ATP6V0B, PLAC8, CRYBG1, MT-ND4L, LRRFIP1, MSN, UTY, MT-ND4, C12orf75, SDF2L1, DDT, PARP4, CHMP5, PLAAT3, NT5C3A, NKG7, TUBGCP2, MYOM2, RPS28, YPEL3, LY6E, OSTC, ZC3HAV1, GAPDH, TXNIP, MAP3K8, DUSP2, SLC38A1, SSH2, ICAM2, TMOD3, VPS13C, POLR2L, PMAIP1, IRF7, H1-4, ATP5MJ, PARP14, LEPROTL1, IFITM3, ARHGAP10, USP9X, CRIP1, EEF1D, PARP12, RPL5, RPL41, TXK, C12orf57, HDLBP, PPP1CB, RPS2, NXT1, SDHAF2, ISG15, EIF1B, RGS2, DTHD1, HSP90AB1, TRIM22, PEBP1, CALCOCO2, ELF1, FRYL, B4GALT1, PIK3AP1, RPL21, RGS14, IL2RB, SYNE2, FAAP20, NUCLEOLIN, SEC61B, RPS4Y1, AIP, RESF1, EIF5A, TPI1, SPATS2L, MEA1, NDUFA3, KLRC3, KIR3DL1, RPL7A, GSTP1, RPL18A, LSM8, BIRC6, RPS26, PSMB9, LBR, RPL29, HLA-DQB1, MCUB, SPTLC2, TMED10, PKN1, TULP4, MGST3, AGTRAP, FXYD5, EIF4G2, MX2, RALGDS, RPS23, GABARAPL2, ETS1, PTGDS, CDC42EP3, PLEKHF1, NDUFB2, RPL26, ITGB1, PCGF5, S100A6, CCL3L1, ENO1, PSME2, SNRPF, CD79B, RGS10, PDXK, NFIL3, PDE4D, RPS27, CNPPD1, PYCARD, LNPEP, H2AJ, TRAF3IP3, RPS21, IGFBP7, OAS3, SERF2, GRB2, FKBP2, YWHAQ, APLP2, TKT, ERP29, LTAP1, GOLIM4, RPL6, COX5B, PIK3C2A, CEP350, EIF2AK2, EZR, DOK2, HACD4, SETD2, CCSER2, LYN, TXN, CACYBP, UQCR10, AP2S1, PPM1K, RPL39, NDUFA12, CEBPB, AKR1C3, PRR13, SELL, RPL30, DUSP1, TNFSF10, S100A4, LGALS9, MT-ND5, RABAC1, SOCS1, TMEM123, UQCC2, ABHD2, ASAH1, NSA2, ARL4A, JAK2, FOS, TLE5, RPS25, KLRC2, PTMS, PLSCR1, SPTAN1, TOMM22, ELK4, CORO1A, GBP1, BRD7, SOD1, MRPL52, HLA-DPB1, RNASEH2C, RPL23A, RNF125, TRA2B, MIF, RPN1, HSBP1, RPS12, TUBA1A, TTC39C, GPSM3, IFIT1, TM9SF3, TMEM14B, TMED5, MYDGF, CD247, TCF25, ID2, COX8A, AKR1A1, SPCS3, ADAR, TTC38, IFI44, EIF3G, SRGN, SSBP4, RPL37, EPSTI1, MT-ND3, LAP3, RFLNB, PLCG2, OAS1, TALDO1, TMEM219, FYTTD1, SH2D1B, PARP9, GPRIN3, UBE2L6, SLC25A6, MZT2A, GBP4, STXBP3, MYO1G, PPP1R15A, CCL5, FKBP8, RPL10A, CD6, NDUFB6, PRDX5, LSP1, LYST, AOAH, POMP, LCP1, LDHB, BST2, ANP32E, RPS6KA1, SAMD9, RACK1, JARID2, TIMM8B, SEC62, DDX24, RASSF1, CDC42SE2, NPC2, FCER1G, DEDD2, FBXL5, MATK, MT-CO1, ADI1, HIF1A, PLP2, HOOK3, RSL1D1, ARHGDIB, RNF130, OASL, FTL, RPL36AL, SAMHD1, CD99, GIMAP1, HSP90B1, JOSD2, CCNI, JUN, MYADM, PRDX4, AREG, EEF1A1, BTG3, CNPY3, FOSB, BCL2, MCTP2, H1-2, NSG1, YWHAZ, XRCC5, RNASET2, NHERF1, METRNL, GNAS, MRPL51, TERF2IP, DDX39B, H1-3, LAIR2, PNRC1, NDUFS5, EIF3M, IFI44L, APOBEC3C, RPS15A, BEX4, PRKX, SYAP1, CSK, RPS3, SAMD9L, UBB, XRN1, ATP5PD, UBE2D1, RALB, BRI3, EIF1AY

Column: mmc5.xlsx-Table_4_1_Total_NK_cell_DEG-Unnamed_5
Genes (527): SPTAN1, IER5, RPL32, MYO1F, EIF4G2, GNLY, CCNL1, RPL35, EPB41, FAU, TRIM73, PRDM1, DGKZ, LAP3, H1-4, SRSF3, CABIN1, ATP6V0B, SRSF2, PPP1R18, MT-ATP6, RPS6KA1, UBE2L6, BTG2, NDUFAF3, LGALS3, PDXK, RPL36, NFATC3, KLRC1, EEF2, NASP, ITGAM, RPL36A, NT5C3A, FCER1G, RPS13, RAP2A, PKN1, ADRB2, NFKBIA, SLFN5, CD79B, LY6E, PLEKHG3, PPP1R10, SEC61B, CCNL2, IFNG, PLSCR1, RSAD2, NSD1, SEC61G, IL16, OAS2, RPL41, ID2, LSM7, TRAPPC1, DUSP1, USP24, COX5B, OGT, ATP5MF, SP100, CD69, EIF4A2, ITM2B, DDX60L, CDC42SE1, OGA, ADD1, MYOM2, ARHGAP45, RGS9, NEU1, MT-CO1, DYNLL1, CD74, MSN, STAT1, IFITM3, HSPA5, IKZF1, PPP1R15A, NHERF1, ISG15, H1-5, CMPK2, RELCH, DNAJA1, FTL, ANKLE2, NMI, PFDN5, IFITM1, TBX21, PPDPF, ANKRD36, RBL2, ARHGAP10, MT-ND4L, SDF2L1, HLA-DPA1, PSME2, IFI16, ATXN7L3B, WAC, H4C3, POLR2A, NDUFA3, FKBP11, NDUFS5, NUMA1, CARD16, MBP, GCLM, SLA2, IFI44, PLEK, ITGB2, TBC1D10C, RIPOR2, GATA3, EIF1, DDX17, ARHGAP30, H2AX, SPN, PPP1R14B, CDK13, ATOX1, TNFRSF4, RPS26, GLG1, SRGN, WSB1, MTPN, ARPC3, INTS6, S100A10, ACTR3, TXNIP, RBM25, SAMD9, EDF1, SRSF4, DOCK8, UBC, PCF11, DRAP1, RPL14, MRPL11, RASSF1, MX1, MT-CO2, HLA-B, NPC2, CHD3, IFI44L, RPL3, EFHD2, DYNLT1, CAP1, SERTAD1, DDX3Y, MAT2A, PPP1R15B, RHOB, IFIT1, GNAI2, MGST3, PSMB9, SH2D2A, ABRACL, SUN2, HLA-A, EIF4A3, PSME1, PTPRA, ATP6V1G1, ITGB1, SYTL3, NFIL3, MRPL41, GADD45B, IGF2R, CORO1A, HSPA8, GAS7, LSM3, PTGDS, NUFIP2, PABPC1, LAIR1, LAMP1, GNG5, IFIT3, S100A11, EIF4B, VCL, OAS1, CHMP5, HERC5, PTPN12, TXN, TIPARP, SUGP2, LASP1, CLK1, HERC6, STK10, MATK, JAK1, RIOK3, IL10RA, MCL1, AMD1, IFI6, MYH9, TOB2, SAFB, NICOL1, PLP2, RPL36AL, FLNA, SLC38A2, TRAM1, GZMK, CD38, UBB, NLRP1, TOB1, ACTR2, RBM39, UBE2S, MYO9B, NUCLEOLIN, ATP2B4, MT-CO3, DDX60, RAMP1, KMT2C, ZNF276, HLA-DQB1, FOSB, PRKCH, CEMIP2, YPEL3, MT2A, CST7, SP110, PPIB, NSG1, PPP2R2B, RAD23B, CBX4, CCL5, RPL8, TNFRSF18, SHISA5, RSRP1, RPL39, TERF2IP, CD55, KIR2DL3, RPS8, CYTIP, RPL11, PRF1, TRAF5, MYL12A, LAIR2, BST2, RAB37, TMIGD2, RPL7, BLTP1, ARHGAP26, ARID1A, RPS21, GBP1, NDUFC2, NFKBIZ, POMP, PRR13, CDC42SE2, EVL, EP300, SRSF7, MT-ND3, KCNAB2, B2M, PARP9, VPS13C, PIP4K2A, ATF3, IVNS1ABP, PRRC2B, EMP3, XAF1, CCL3L1, ST8SIA4, NCR1, UQCR10, GOLGA8A, LSP1, PRPF38B, RABAC1, N4BP1, IRF1, NDUFA6, SNRNP70, CRYBG1, SRRM2, PRKX, IER2, RPL22, TRIM22, WARS1, C1orf162, CRIP1, TRIP11, ARHGEF2, STAT2, CASP1, MYO1G, DDX23, PLEKHM1, CSK, CEBPB, ADGRG1, RPL28, AKAP13, RPS12, TBC1D2B, JUNB, UBTF, S100A6, OAZ1, DNM2, USP34, CCL3, DIP2A, SMARCC1, IL2RG, ATM, BRD2, TUBB4B, DOCK2, H3-3B, CALM1, CYTH1, DDX5, RNF130, CREM, ALOX5AP, TRAF3IP3, SKAP1, SSR4, MAP3K8, SYAP1, MAP4K4, YWHAQ, GZMB, DCXR, CXXC5, PGK1, SLC2A3, RPL19, EIF4A1, ZFAND5, ZNF217, JUN, TLN1, KLF6, PSMB8, ITGAL, DDIT4, PRDX4, GSK3B, SMG1, FGL2, RCSD1, HINT1, RPS10, ARL4C, TRA2B, HMGN2, CDC42EP3, FGR, NCBP2AS2, MT-ND4, HEXIM1, SAMD9L, UQCR11, RPS4Y1, MYDGF, CHD2, IRF7, YPEL5, TGFB1, SYNE1, LGALS9, TUBA1A, GIMAP7, MAP7D1, ISG20, MACF1, ANXA6, RPL9, TMSB10, PLK2, LPAR6, RPL12, SLC20A1, FXYD5, HNRNPA2B1, TLE4, COXFA4, BIN2, RASA3, NHP2, TYMP, TUBA1B, AHNAK, KLRD1, POLE4, LEPROTL1, DDX3X, HP1BP3, HLA-DRB1, ACIN1, SYNGR2, OPTN, TCF7, STK38, C1orf56, H1-3, AZIN1, METRNL, OAS3, TNFRSF1A, MARK2, MT-ND5, MIDN, FOS, HLA-DRB5, RPS3, UQCRQ, PNRC1, RPL30, ARGLU1, IFI35, RPL34, MX2, COX7A2, LAMTOR4, ARHGEF1, MAP1LC3B, ICAM2, JUND, NUP153, STK17A, GLS, ATXN2, FUS, EIF5, BRI3, IFRD1, IL32, PDIA6, CD48, YME1L1, CD3E, OASL, KANSL1, HLA-C, AREG, GSTP1, TSPYL4, CD52, NFE2L2, TMEM123, DOK2, TRRAP, SRSF5, MT-CYB, PLPP5, ROCK1, B4GALT1, CCDC88C, ATP5MJ, PBXIP1, MT1X, SOD1, CTSS, FTH1, PTEN, RESF1, OSTC, NIN, CAPRIN2, HNRNPU, SFPQ, MT-ND2, C12orf57, GOLGA8B, EIF2AK2, HERC2, FNBP4, TMEM258, PRKCB, SYNGR1, NCOA1, ARL2, IFNGR1, EPSTI1, MIB2, WNK1, RPS15, SAR1A, NIBAN1, TIMP1, LGALS1, FNBP1, DTX3L

Column: mmc5.xlsx-Table_4_3_NK_module_score_genes-Table_4_3_Genes_used_for_module_scores
Genes (30): STAT2, IFI6, IFI35, HSP90AB1, JAK1, MX2, OASL, XAF1, BST2, ISG20, OAS3, IFITM1, RSAD2, NDUFA13, PLSCR1, SP100, PTPN11, MX1, ADAR, IFIT3, SETD2, IRF7, OAS2, STAT1, OAS1, IFITM3, IFIT1, PSMB8, ISG15, SAMHD1

Column: mmc5.xlsx-Table_4_3_NK_module_score_genes-Unnamed_2
Genes (29): IFITM3, IFNGR1, TRIM22, GBP5, CALCOCO2, NUB1, OASL, STXBP3, OAS3, STAT1, BST2, SP100, GBP1, NMI, OAS2, IFITM1, PARP14, SOCS1, LGALS9, OAS1, GBP4, TXK, HSP90AB1, MT2A, JAK2, JAK1, PARP9, IRF7, GAPDH

Column: mmc5.xlsx-Table_4_3_NK_module_score_genes-Unnamed_3
Genes (8): LAMP1, PTPN6, KIR3DL1, CORO1A, RPS19, RPL30, LAG3, IFNG

Column: mmc9.xlsx-Table_8_1_CD14_Monocytes_DEG-Table_8_1_Differentially_expressed_genes_in_CD14_monocytes_between_patient_groups
Caption: differentiation in the severe compared with moderate group (Figures 6A and 6D; Figure S4E; **Table S8**)  Table S8. Differential Expression Gene List and Gene Ontology List Comparing Severe and Moderate and Severe and Recovering for Monocytes, Related to Figure 6
Genes (732): EEF1B2, CNPY3, IGSF6, S100A12, RPL10, ABI1, HLA-DRA, LAPTM5, LSP1, COTL1, TMEM176A, SEC61B, SLC25A6, DOCK8, HSP90AA1, CALM1, ADAM17, LSM3, USP15, TMSB4X, MXI1, ALDH2, SELL, ADA2, OGFR, MFNG, CD74, CTSZ, LMO2, GIMAP4, MTMR11, RAB32, MX1, SLC2A3, AGFG1, ATG16L2, MYADM, ATP6V1F, TNFRSF1B, CCNI, LGALS3, FBXW5, ETS2, PDIA4, CDV3, SPTLC2, CIRBP, SAP30, COX20, FNBP1, RAB5C, ZEB2, NRDC, SMG1, TMEM176B, TMEM141, GNAS, CFP, PSMB3, LGALS9, SSR4, RPS13, RAB10, BTF3, CARD16, ITM2B, HSP90B1, CD37, LRMDA, RGS10, EVA1B, FCGRT, H2AJ, SNX17, MSL3, CLEC7A, RUNX1, CIMAP1B, IER2, SNRPG, YWHAZ, QKI, KIF2A, RPL34, LGALS2, TFRC, HNRNPA2B1, BORCS8, MS4A7, IL1R2, MPEG1, LSM7, NAMPT, PDIA6, TUBB4B, LBR, PTPRE, RXRA, PRAM1, GLS, TMEM219, HLA-E, COPS2, HSPE1, PJA2, ECH1, EIF4EBP1, PGAM1, PTPRC, TM9SF2, DDIT4, LRPAP1, GNG5, DAD1, MRPS35, CD302, KMT2C, NOSIP, RPL12, LMO4, ASCC3, UNC119, CD9, LY86, DOCK11, PLCG2, ICAM4, THOC7, EFHD2, SLC25A3, TXN, ZDHHC20, TNFSF10, PAFAH1B1, IAH1, MT1E, PPID, SPCS3, SLC25A5, EVI2B, SAT2, ANAPC11, CACYBP, NT5C3A, MGAT4A, JDP2, RNH1, ARL8A, STXBP2, MT-CO2, KRT10, CTSD, MYL12A, LRRC25, NDUFB3, PLAAT3, SMARCA5, CENPX, LTA4H, DDT, S100A10, HLA-DRB5, NUFIP2, MIF, NKG7, KRTCAP2, CTDNEP1, H1-3, ST13, C16orf54, CHLSN, ZFP36, ATP6V0D1, RNASE2, PTPN11, ZFC3H1, RRBP1, RPS20, ICAM3, APRT, LEPROTL1, MRPL23, RPS26, CCT5, PLAC8, VIM, SEM1, TPM3, UBQLN1, PPT1, CTSA, VSIR, SOCS3, HSD17B11, RGS19, HLA-DPA1, TMEM91, SNRPC, GAA, TNFSF13B, TRIP12, BANF1, USF2, ARCN1, TXNDC17, EID1, HMGB1, AP1S2, RPL22L1, RPL37, ARRB2, TNFSF12, IFI6, TGFBI, OAS1, PDCD5, CD68, DNAJC4, CYRIB, TPGS1, RNASEH2C, PLAUR, ABRACL, IFRD1, ARPC2, CHCHD7, GAPDH, RAB8B, CPVL, ZDHHC5, GTF2H5, CYB5A, CSF3R, SH3BP1, ASPH, LIMD2, EIF3L, PDLIM2, JUN, SFPQ, HSP90AB1, MT-ATP6, AMD1, CIRSR, COX8A, IMPDH1, RAB11FIP1, EGR1, BIRC6, ATP5F1E, RPSA, PSMA7, RAB34, DCXR, SIGLEC1, CEBPB, HLA-DRB1, MXD1, GNB2, RBP7, LST1, FKBP5, BLVRB, ERICH1, DYNLT1, MTPN, WAPL, CXCL8, ATP5MK, GADD45B, HNRNPA3, CD58, SPINT2, ARPC3, TIMP2, CCNH, MXD4, MACF1, PTGES3, PTMS, BTG1, RPLP2, TGFB1, PSMA5, SOD2, SERPINA1, IMPA2, FAM110A, KDELR2, ADAM9, B2M, CDC42SE1, ATP6V0A1, TRMT6, UBL5, ACSL1, CD53, UCP2, RAN, ITGAX, NUB1, TMEM170B, NDUFB2, MRPL51, PCNX1, TCEA1, DSTN, DEDD2, CD163, VCAN, HMGB3, PPIB, NSF, BST1, KHDRBS1, NPC2, RANBP2, ERBIN, S100A8, MEF2C, NUP214, CLASP2, DYNLRB1, TNFAIP2, COMT, ARHGAP26, SERPINB1, MPHOSPH6, RNF166, NDUFC2, HLA-DMB, CD33, HNRNPC, PTBP2, NQO2, PPP1R18, IQGAP2, HP1BP3, RPS21, HIF1A, TKT, TAF10, ACP3, NACA, ARF5, ARHGAP15, EMC10, LILRB4, COX7B, LGALS8, OSCAR, NUDT14, CRIP1, ZFAND5, GBP2, LAPTM4A, FLT3, LGALS1, CCDC85B, CASP1, SLC25A24, XPO1, TXN2, MYL6, QPCT, APOBEC3A, EIF2A, PGLS, ALKBH7, C1orf56, SLC2A6, HMGB2, RAB31, JUND, BNIP3L, CD48, ZBTB7A, PEPD, DDX21, HLA-DMA, FABP5, SDCBP, EMB, NUMB, HSPA8, PPP4C, AP2S1, CPQ, PLIN2, COPS9, PCBP1, LDHB, H3-3B, IFNGR2, STAG2, DOK2, MAFB, LY6E, SAFB, TMEM179B, HINT1, IFI30, RPS27L, TM9SF3, ZFP36L2, VCL, CHP1, NDUFB10, NPIPB5, NFIL3, XRN1, CD151, KLF6, F8A1, H2AZ1, HIGD2A, PRDX2, ARPC1B, SGK1, VNN2, TIMP1, NINJ1, HLA-DPB1, KLF4, JPT1, KXD1, FCN1, ROMO1, COX6C, STK38, CRISPLD2, RPS25, POP5, RETN, PIBF1, AKR1A1, TPM4, TLE5, RPS6, HSPA5, H3-3A, SLC7A7, DUSP6, IRF1, ZRANB2, CSK, CLEC12A, TMSB10, BID, TYMP, KIF13B, RGS2, YWHAE, ANXA5, CLU, ANP32E, SNF8, TMOD3, GM2A, CD36, FIS1, IFITM3, PSMB10, LDHA, CSGALNACT2, LRRC75A, LFNG, TSC22D4, TNFRSF14, LSM5, NOL7, SNRPF, GRN, TMBIM4, HCFC1R1, FTL, MARCKS, NUCB2, HNRNPM, RNF144B, ETHE1, ZNF385A, PDCD10, NDUFB9, NF1, HBEGF, ALOX5AP, IRAK3, MPP7, RRAS, SAMHD1, CD55, SNRPD2, COMMD5, CORO1A, PILRA, ANO6, POU2F2, JARID2, VPS13C, EREG, AGTRAP, CYC1, STK17A, GPR65, NRGN, THEMIS2, TTC7A, MCRIP2, ZYX, RPS4Y1, SH3GLB1, ERP29, SSBP1, CD300A, KDELR1, ROCK1, MCEMP1, AGTPBP1, CD4, RPL35, TUFM, MAF1, FUOM, PPIA, H1-4, RGCC, SEC61G, ATP5MC1, CAVIN3, UTRN, STX11, ELF1, LRRFIP1, SPI1, TPI1, JAML, UBE2V2, SP100, ANXA2, LILRA5, LILRA2, VPS28, ATP5PD, CD52, TLN1, KPNA1, OAZ1, SELENOW, SMDT1, SPTAN1, GIMAP1, ATRAID, HSPD1, ETF1, MAPK1, NUCLEOLIN, FAM107B, HNRNPAB, H2AZ2, METTL5, NAGK, MS4A4A, LILRB1, PTAFR, CCL3L1, TTC1, SNRPE, CASP4, COX6A1, SRSF3, HEBP1, ACAA1, AHCTF1, RPL36, GNA13, TWF2, DHX9, EIF1, HMGN2, IL1B, YPEL3, VMP1, BTG2, BRK1, AHNAK, GPX4, RIPOR2, LRP10, CST3, TSEN34, CSTA, SURF1, ATP5MF, SUB1, PDIA3, REX1BD, ZNF467, PNRC1, MRFAP1, APOBEC3C, ID2, KLF2, DNAJC15, PGD, EIF3G, ERC1, DDRGK1, RAC1, SYF2, ACTR3, EEF1A1, FOSB, ATP6AP2, CCL3, AIF1, CD300E, NBEAL1, RHOG, CD14, FKBP8, MZT2B, MSRB1, ANXA6, PLD3, CSKMT, SCPEP1, BZW1, PNPLA8, RPS27, HLA-C, HLA-F, CFD, GPSM3, SAP18, ECHDC1, DNM1L, GPBAR1, FKBP1A, RELCH, SLC31A2, PCNP, DGCR6L, HMGN1, CDK2AP2, ANXA11, MCTP2, CAPG, NDUFS5, ZFP36L1, ILK, FRY, MT-ND5, SNN, NCF1, LCP1, NDUFA2, RACK1, MT-CO3, MT-ND4L, STK17B, AKAP13, ACTB, PPP2CA, IFI27, NOP58, EIF1B, YBX3, DYNLL1, BCAS2, MAP2K1, BCL2A1, JOSD2, THBS1, SOD1, LAMTOR1, AKR7A2, DBI, RPL11, STX10, MZT2A, SYNGR1, ANP32B, WASF2, RPLP1, RPL8, JUNB, FTH1, ALDOA, PSAP, HSPB1, TUBA1A, RPL27, DNASE2, TYROBP, LEPROT, TIMM8B, VTI1B, PARK7, DPP7, CANX, IFITM1, TEC, SMCO4, RPL29, MID1IP1, AREG, ROGDI, AHR, CITED2, EIF4G2, NDUFC1, CENPU, POMP, HEXA, GTF3A, IER3, NDUFA12, SRA1, IRF9, SMAP2, SAMSN1, RPL32, CD1D, ATP11B, CCNY, ELMO1, SGMS2, POLR2K, RAB2A, ST3GAL5, MT-CO1

Column: mmc9.xlsx-Table_8_1_CD14_Monocytes_DEG-Unnamed_5
Genes (550): ATP5MF, THBS1, PARK7, DDIT4, ANXA1, MAP3K8, NCF2, EEF1D, CX3CR1, IER2, CD99, GIMAP4, UBL5, DDX3Y, SOCS3, RNF149, SLCO3A1, RXRA, KHDRBS1, SRGN, RPS21, COX17, RUNX1, RNF144B, HLA-DPB1, RPS15, PLCB1, PEA15, CAVIN3, GNAS, PSMA5, GASK1B, GMFG, LMO2, CEP170, TMSB10, SH3BGRL3, NAAA, TRAF3IP3, TKT, PLAC8, RAB5IF, JMJD1C, KLF6, LSP1, IFI27L2, CYBB, TXN, PBX2, NDUFB1, COPS9, FHL3, C9orf72, EIF2AK2, TET2, SMCHD1, ELOC, S100A9, GPCPD1, PLSCR1, KRT10, DOCK2, SCAND1, HLA-DPA1, LGALS1, MEF2C, SIN3B, ST3GAL5, DDX5, NAP1L1, FYB1, OS9, SNRPG, MCEMP1, ENO1, SAMSN1, HP, CIITA, ACIN1, BST2, FGL2, CCND3, AKAP9, ITGAX, BNIP3L, CFLAR, SERF2, FCHSD2, ID1, ITM2B, MTPN, BLVRA, SUB1, MX1, LRRK2, RPSA, SNRPD2, WNK1, ATG16L2, YWHAE, PID1, CD46, FCGR1A, RNASE1, MARK3, KIAA0513, GTF3C6, ARGLU1, YBX3, SDCBP, EREG, KRTCAP2, MRPS18C, RPS4Y1, CCNL2, HLA-DMA, MT2A, CRIP1, IFI6, ALOX5AP, MT1E, JAML, NUCLEOLIN, NDUFS5, EEF2, RPS18, IL10RA, COX8A, NDUFC1, GPSM3, IFITM2, EIF1, IFITM3, TIMM8B, RPS23, SERPINB1, ACSL1, RPL39, CCNY, RPL27, CEBPB, NDUFB3, FABP5, SLC25A6, TXNDC17, DNAJC15, HVCN1, CCDC88B, EZH1, POMP, OSBPL8, TBC1D22A, HMGB3, HLA-DQB1, NCOA1, NIN, CSF3R, CPQ, FCGR2A, CD37, HIPK3, MIDN, EVI2B, SELL, FCGRT, TNFRSF14, IAH1, ZNF217, BRD4, UQCR10, POU2F2, ADM, ATP5MJ, OGT, COX20, GATAD1, COX6C, PNISR, AGFG1, FKBP5, ATP5MK, ERICH1, S100A12, ANKRD44, LRP1, CCNI, TNFAIP2, NICOL1, MYH9, SAP30, NDUFC2, SUGP2, RPS12, ZFP36L1, MT1F, ABTB1, RNASE2, SSBP2, CTSS, MEFV, UQCRH, NUP50, LIMD2, MYL6, HMGB2, FBP1, MIF, DOCK8, HERC5, AOAH, JAK1, FBXL5, PPP1R15A, PSMB1, CFD, HLA-DMB, NDUFA13, LAP3, SLC24A4, FCER1G, FIS1, FOS, CSKMT, PAK1, RPS9, RASSF4, RPL10A, ANXA11, ASAP1, NAMPT, ARHGEF40, UTRN, TGFBI, ATP5F1E, RBM8A, GNG5, NEDD8, EEF1B2, IL1R2, UBB, SH3BGRL, RPL23, SIRAL2, CMIP, HLA-DRA, RPL12, RPLP2, RETN, SOS2, NDUFA2, RESF1, VAMP5, UQCR11, EEF1A1, MT-ND1, IFI44, MT-ND2, GRK2, PHF3, HMGN2, NAGK, CD63, FUOM, LSM5, HINT1, DNASE2, LPIN2, BTG1, CIRBP, RCSD1, RPS26, KLF2, CD300LF, NLRP1, TYROBP, RACK1, TBC1D2B, ATP5ME, CYSTM1, LFNG, BIN2, RPL17, ITGA4, LSM3, MT-ND6, NOTCH2, JUNB, EIF3L, IFI27, FMNL1, SH3BP2, MT1X, EMILIN2, RSRP1, CLMN, NCF1, JDP2, TNFAIP3, DUSP6, PTCH2, ALOX5, SNRPF, PSME2, RPL10, GSAP, ISG15, ITGAL, PPIB, ARHGEF1, PLIN2, LSM7, AGTRAP, MS4A4A, DCXR, PET100, PPIA, KMT2C, RPS7, AHNAK, HLA-E, GM2A, TMEM131L, VPS13C, DSC2, CD55, AREG, RPS3A, TPM3, EHMT1, SIRPB1, ZSWIM6, FTH1, TBCA, FUS, UCP2, ETFB, LYN, SPCS1, NDUFB9, NUMA1, BTG2, FCN1, NDUFA3, RBM6, RPS3, VIM, PSAP, MAP3K3, WAC, CEBPD, S100A6, ASGR2, CNPY3, RPL36A, ATM, S100A10, ARHGAP26, ARRB2, HLA-DRB1, PCMTD1, LGALS2, SEC61B, RPL36, COTL1, TMEM154, RBP7, ATP6V0B, RPS10, ITGB2, ATXN2, ATP5PD, MBP, TNFSF12, PHF20, CLU, CD44, CPVL, SULF2, HBEGF, MYO9B, CENPU, HMGN1, PSMA6, DNAJC10, MSN, SEM1, H2AJ, VAMP8, ATOX1, NCOR1, SAP18, IFI44L, MS4A7, ICAM3, IRF1, CALM3, MPEG1, RPL4, PSMB3, NFIL3, PTBP2, FGD6, GPBAR1, MZT2B, SLC43A2, TUBA1A, SH3KBP1, DMXL2, CTSD, PLXDC2, PTPRE, PRKCB, CASP1, S100A11, DAPK1, NDUFA11, RPL37A, ATRX, ZFP36L2, COX4I1, NCOA4, NDUFAB1, LAMTOR1, PTPRC, IRF7, LAMTOR4, PFN1, LPAR6, TRIM33, SPATS2L, SLC40A1, RPS19, TYMP, DDX21, PIM3, TXNIP, SRRM2, PSMA7, COX7B, GIMAP7, HLA-C, BRD2, CDC42, SCIMP, SSR4, TCOF1, BCL2A1, S100A4, TGFBR2, MZT2A, NDUFB2, CFL1, NDUFB7, ZNF467, ADA2, ATP5MG, HSP90B1, HNRNPM, FAM110A, UTY, PRDX2, NDUFA12, AP1S2, EIF4B, TMA7, MGST3, ATP5MC2, EPSTI1, RCBTB2, PICALM, DBI, BOD1L1, CD52, RAB11FIP1, HIF1A, GAPT, NDUFB8, STK4, LY6E, ANXA2, CYTH4, SEC61G, ROMO1, N4BP2L2, DDT, ARID1A, SORL1, IFITM1, LAT2, JPT1, OGFRL1, TGOLN2, LTA4H, ZNF292, TMEM91, USP4, S100A8, RPL38, YPEL3, SETX, WWP1, MICOS10, IFIT3, LYST, IGSF6, COX6B1, DYNLRB1, TIMP1, TMEM258, CTSZ, NDUFA1, DDX17, PPT1, CD4, AGO2, TRMT6, CES1, RPL35, RELCH, NRG1, UQCRQ, HSPB1, NKG7, GAPDH, RPL41, PLAAT3, RPL22L1, ATP2B1, PNRC1, RPL22, GTF2I, MX2, TNFRSF1B, CD68, TBC1D9, NUCB2, MT-CO1, CD74, SNX29, ANKRD28, H2AZ2, PABPC1, UQCC5, NOP10, LCP1, CDC42BPB, CD300E, PAK2, TLN1, MT-CYB

Column: mmc9.xlsx-Table_8_3_CD14_module_genes-Table_8_3_Genes_used_for_module_scores
Genes (24): IRF7, HLA-F, IFIT3, ISG15, MX2, IFI27, IFI35, GBP2, IFI6, PLSCR1, MX1, OASL, IFITM2, EGR1, IRF9, IRF1, IFITM1, IFITM3, IFIT1, XAF1, EIF2AK2, OAS1, OAS3, BST2

Column: mmc9.xlsx-Table_8_3_CD14_module_genes-Unnamed_2
Genes (39): OASL, IRF1, CD44, PTAFR, IFNGR2, IFITM2, HLA-DRA, FCGR1A, LGALS9, CASP1, JAK1, MT2A, HLA-DPA1, GSN, IFITM3, HLA-DQB1, AIF1, IRF7, CCL3, OAS3, OAS1, BST2, VIM, GBP1, GBP2, GAPDH, HLA-E, DAPK1, MEFV, CIITA, STXBP2, IFI30, IRF9, HLA-F, HLA-DRB1, HLA-DPB1, B2M, HLA-DRB5, ZYX

Column: mmc9.xlsx-Table_8_3_CD14_module_genes-Unnamed_3
Genes (77): P4HB, PTTG1IP, CDKN2D, PHIP, GSN, FBXW7, RPS3, NF1, GSK3B, MDM2, SERINC3, JAK2, BIRC6, S100A8, LGALS3, UBB, PARK7, OPA1, STK3, RB1CC1, PAK2, SOD2, YWHAE, BCL2A1, TPT1, SFPQ, CFLAR, SOD1, APAF1, CTNNB1, HERPUD1, RRN3, STK4, PTPRC, KDM1A, NDUFA13, IFI6, HTT, PYCARD, XBP1, HMGB2, FYN, RPL26, DNM1L, YWHAG, SLC25A5, CX3CR1, PRELID1, RPL11, THBS1, IVNS1ABP, MNT, DDX3X, CLU, PDIA3, UBQLN1, PPIF, HIF1A, PLAUR, SP100, CYLD, HSPB1, PDCD5, GSTP1, CTSC, LRRK2, RPS7, TP53BP2, ZNF385A, PTEN, NMT1, TNFAIP3, MIF, S100A9, RPS6KB1, YWHAZ, CTNNA1

Column: mmc9.xlsx-Table_8_3_CD14_module_genes-Unnamed_4
Genes (59): PAK1, DOCK2, AIF1, ARPC2, CD93, ANXA11, NCF2, HSP90AA1, WAS, SIRPA, ABI1, TGFB1, SIRPB1, CDC42SE1, FYN, ACTR3, FCGR2A, CD302, CSK, NCKAP1L, ARPC1B, RAP1A, CD300LF, CD300A, ANO6, MYO1G, IL1B, FCN1, PTPRC, RAC1, RAB34, WASF2, PIK3CB, CD14, BIN2, CLEC7A, CYFIP1, SPG11, ELMO1, LYN, ICAM3, SYK, ARPC3, ACTB, PTEN, CD36, BRK1, MAPK1, MYH9, ARHGAP25, HSP90AB1, VAV3, PIK3R1, ITGAL, PTPRJ, SLC11A1, LRP1, PECAM1, CORO1A

Column: mmc3.xlsx-Table_2_1_DEG_in_B_cells-Table_2_1_Differentially_expressed_genes_in_B_cells
Caption: and CD4 T cells, B cells, and monocytes; Figure 1E; Figures S1A and S1B; **Table S2**  Table S2. Differential Expression Gene List for Cell-Type Identification, Related to Figures 1, 2, 3, 4, 5, and 6
Genes (907): TMEM50A, CD79B, IFNAR1, LYN, HERPUD1, FLNA, HSH2D, LAT2, TBC1D2B, GZMH, ITM2B, GSTO1, GNB5, ST6GAL1, DUSP22, TMEM123, PARP15, AFTPH, FAM117B, LDLRAP1, EVI2B, BCL7A, PLEKHF2, TRABD2A, CDC42SE2, DGKZ, HLA-DQA1, PKIG, EAF2, ID3, GIMAP1, CDK13, SELL, BACH2, TRABD, HLA-DOB, RPL13, SDCBP, RPL8, CD22, GAPDH, UBALD2, CTSS, HDAC9, YPEL5, GAPT, SMC6, RNF125, ARHGDIB, RB1, STAT1, PYCARD, TLR10, IGF2R, POLR2L, PRDM1, RUNX3, MAL, FCHSD2, BTG1, MNDA, MAP4K4, CD55, ANAPC16, GNG5, HLA-DPA1, FCN1, CFLAR, TMEM134, TPST2, KLRG1, TSPO, PTPRE, TMSB4X, CEBPB, PTPRC, MBP, CFL1, STK38, PIK3IP1, TXNIP, GUK1, TRIM44, USP6NL, TAGLN2, SEC62, FBXW11, SFXN1, ADGRE5, CSTB, NKG7, NCOA3, YWHAB, FYB1, GLRX, NDUFS5, CHD7, SEC61G, CDC14A, SLFN5, GPATCH11, HLA-DRB5, COL19A1, MS4A1, SOCS3, SKAP1, TMEM131L, KLF2, TLE5, PELI1, RNASEH2B, MKNK2, MGST3, SMIM14, USP12, RPL36AL, USP28, RPL37A, IFITM1, SH3BP1, ABHD17A, HLA-DMB, PPM1K, CST3, METTL9, VPREB3, CISD3, SELPLG, TLK1, SDF2L1, PHACTR1, DNMT1, MTSS1, DENND4A, HLA-B, H1-10, GSPT1, RORA, STAG3, EPB41, RPL7A, CD3D, FCMR, LMBRD1, PYHIN1, HIPK1, ANKRD13A, IQCB1, SERINC5, TALDO1, LGALS1, STAT3, RPL26, PTPN6, TAF7, SYTL3, PIP4K2A, MSN, TSPAN3, TTC39C, EVL, ALOX5AP, SCPEP1, GRK3, IFITM2, SIGIRR, UQCRQ, QRSL1, TSTD1, CMC1, HSPA8, UNC93B1, ATP5F1E, SEM1, PHKB, UVRAG, SMARCB1, PIK3AP1, MLLT3, RPLP1, TMEM156, GRB2, VCAN, CCDC32, MEF2A, ZEB2, TTC7A, SNX29, GNG2, CXCR4, RGS10, PPP1CB, SETBP1, SNAP23, MEF2C, HSPA4, KLF6, PLEKHG1, RASGEF1B, TCOF1, GZMM, CD19, RPS7, CD2, FCER2, LCP2, H2AZ2, EIF2S3, ISG20, FCRL5, MYL12A, CD3E, LIMD2, GLIPR2, LAT, DNAJB6, CTSA, SPINT2, REL, FKBP5, GLO1, DRAP1, PLAC8, SPN, HBA2, TBC1D22A, HLA-DRB1, WDFY4, PARP8, RASGRP2, RPL10A, SWAP70, ADARB1, ORAI2, FOXP1, NT5C, SRSF10, DGCR6L, IKZF3, MCL1, TKT, CCL4, NDUFA3, MIDEAS, BLK, CHLSN, SYNE2, AFF3, UBB, MARCKS, ATP5MF, LCK, S100A9, PLAAT4, RAB30, CD99, PCDH9, SURF4, XBP1, AOAH, SP100, BASP1, COBLL1, FXYD5, APEX1, LSM10, ADK, ARPC1B, RNF11, FCRL2, BCAS4, FCGR2B, IFNGR2, C9orf78, CAMK1D, CEBPD, GNG7, TGFB1, ALOX5, HELB, GUCD1, KLHL5, DOK2, ZYX, DENND10, CD5, MBD4, PLCG2, FYN, ZFP36L1, RBM6, CNPY3, CLEC2B, STAT4, FKBP11, CD79A, LST1, TIMP1, SGTB, ZFP36L2, MZB1, AGPAT5, SH2D2A, EEF1B2, RPS10, GNLY, AP3B1, S100A11, SEC61B, DDIT4, FAM3C, PRKCB, PARP1, PBXIP1, CD63, TC2N, FAU, ANK3, BSG, RPL29, TNFRSF13C, RAP1B, SELENOW, S100A6, KLRD1, RNF166, SLCO3A1, COX6C, UBL5, ARL4C, OST4, TUBA1A, CCSER2, MDM4, CYLD, PTPN4, AHNAK, NDUFA12, GZMA, IL7R, NUP88, ERP29, ITM2A, RABEP1, ARPC3, COX6B1, VAV3, BTK, HLA-DPB1, APOL6, KDM4B, CHPT1, NGLY1, IL4R, METTL21A, GPRIN3, GSTK1, RPL11, KIF2A, DUSP1, TMEM258, CST7, PXK, S100A10, IQGAP2, SYK, RPL18, SLC50A1, HLA-DOA, RPS2, TNFSF10, JMJD1C, SH3BP5, ZDHHC21, BLNK, ERGIC1, NCOA4, OSBPL10, CALM3, ZFAND6, RPS13, LBH, UQCR10, LSM7, SCIMP, SYPL1, CD3G, CRYBG1, CMTM3, ATP5PD, PFN1, FCRL1, MICAL3, ATP6V1G1, RUBCNL, WDR11, ARID1B, ETS1, RAB3GAP1, COQ7, ISCU, CALM1, LEF1, ITK, ZNF652, LYAR, COTL1, BIN2, TTN, GBP5, VMP1, AKAP13, DRAM2, ATP5MK, VPS13C, WASHC4, TMT1A, PTGER2, FCRLA, CCND2, RPL12, ARL4A, HLA-DMA, BMP2K, CD96, SNX3, AIF1, P4HB, H3-3B, CD83, S100A4, SOD1, B4GALT1, ARHGAP26, CTSB, NCF4, STXBP2, JUND, TCEA1, ANKRD13D, PIK3R1, TBC1D9, PDIA3, SULF2, UPF2, SINHCAF, RASA3, GYPC, RPS23, IL10RA, LITAF, ZAP70, MGAT4A, TCF7, TAF1D, DAPP1, ESYT2, LGALS3, CKLF, MRPL52, PNOC, CAPZB, MAP3K8, DDX27, DNAJB1, CAMK2D, HLA-DRA, PHACTR2, ZNF318, TPI1, RBM23, NIBAN3, TCL1A, MRPL41, CARD16, H2AZ1, CTSZ, SKAP2, RPS19, DOP1B, FLT3LG, SLC2A4RG, EMP3, GDI2, PRKD3, TBC1D5, RCN2, PAG1, GABARAPL1, SEL1L3, BLVRB, VSIR, ADD1, GLUL, CD247, ACTN4, STN1, UCP2, NFKB2, SHOC2, PWP1, CYBB, TLE1, MAP3K1, LEPROTL1, BCL11A, SP140, PSAP, LHPP, RCAN3, TMEM131, RNF141, KIAA0040, MTPN, RPL22L1, ATP5MG, MT1X, CIITA, ANXA5, DDAH2, HLA-DQA2, GOLGA7, TOB1, PITPNC1, STING1, TSPAN14, ANXA1, HMOX2, BHLHE40, SLC2A3, SPOCK2, HCST, RALGPS2, MYCBP2, BRI3, LY6E, IL16, H2AJ, BTLA, PRDX2, GBP1, ZBTB24, RCSD1, SLC25A39, AGTRAP, UBE2E2, NUCLEOLIN, RPL21, DPYD, IL32, SNX2, PLPP5, SAMHD1, ATP1A1, CD6, CD81, COXFA4, RPL39, SF1, ITGB2, PIM1, DYNLT1, MYO1F, TFEB, DIP2A, LCP1, ADAM19, P2RY10, TCF4, PDE7A, COX7B, LYZ, CAMK4, CXXC5, RPS11, RELB, AAK1, FGFBP2, TCF3, MT2A, RFLNB, FKBP8, CD8A, TMEM243, UQCR11, STRBP, B2M, ATF7IP, HLA-C, EIF1B, AP2S1, MTLN, RPS21, RABEP2, STOM, POU2AF1, RPSA, PHTF2, DOCK10, NFKBIZ, TSC22D3, CD72, REX1BD, PARP14, ATP2A3, CD82, DIAPH1, GNAS, AIDA, NOSIP, NDUFA1, PAWR, BCL10, ITSN2, SRSF6, SP110, HSP90AB1, LPAR6, SLC25A37, TYMP, CDK14, NICOL1, APMAP, DMXL1, IER5, HSPA5, RPS27, TNFRSF1B, SKIL, SMAP2, SP140L, AGTPBP1, FCGR3A, STK10, THEM4, CDC42EP3, COX8A, ADAM28, CRIP1, RPS8, ELOVL5, SPIB, CORO1B, TSPAN33, PKM, TRA2A, VAMP8, CCND3, ABRACL, SERF2, BIRC3, KLF3, IL2RG, HHEX, SATB1, CYB561A3, GZMB, CDCA7L, MYBL1, NOC3L, HIF1A, GIMAP7, NDUFC2, P2RX5, DUSP2, CTSC, GMFG, CIAO2A, MYL6, OXNAD1, TRA2B, CD7, RPL15, ID2, FAM89B, HMGB2, ACBD3, RPL5, NCF1, CTSH, NT5C3A, SNX10, RNF149, RPLP0, ENO1, ATP6AP2, ARHGAP17, SERPINB1, GGA2, IRF8, NFKBIA, SORL1, UTP6, FGD2, AMFR, TNFRSF25, RPS5, CALHM6, CCL5, OPTN, ISG15, MIS18BP1, CSNK1G3, NIPA2, CCDC6, TRAT1, PRELID1, IL6ST, VAMP5, IFITM3, ATXN1, PAXX, CD74, TMSB10, RPL23A, IFT57, POU2F2, CD69, RHBDF2, SAMD3, CD37, NDUFB2, ANXA2, SLC40A1, ITGB1, RBL2, ITGAL, HLA-A, BANK1, GIMAP4, FCRL3, ATP5MJ, SSR4, BBLN, STAP1, ITGAE, RPL19, DGKA, NHERF1, ALG13, PRKCH, ITM2C, SARAF, BNIP3L, CHD3, ARL6IP5, HVCN1, LAMTOR5, CCNI, MARCKSL1, ARRB2, S100A8, SIPA1L1, PLEKHO1, HMGN1, PDLIM1, VEGFB, C12orf75, INPP4B, CYB5R4, LPIN2, CD8B, RGCC, EFHD2, RPL9, EZR, CTSD, UBE2J1, IRAG2, RPL13A, ATP10D, RPL18A, DNAJC10, IFRD1, COPS9, PSME2, ARPC5, CHD9, ACTB, APPL1, LY86, IFI6, RACK1, NDFIP1, NFKBID, CD40, REXO2, HLA-DQB1, CCDC50, PIP4P1, TRAF5, LDHA, TNFAIP3, OTUD1, HBB, WWP1, ZNF331, FOSB, PPP3CA, JUN, TXK, PGAM1, ZNG1E, ZNF107, TYROBP, TRADD, MYH9, GSAP, H1-3, PPP2R5C, NMRK1, SUN2, CLEC2D, RHOB, ZCCHC7, RPL22, RNF213, PLEKHA2, TMEM154, CHMP1B, AQP3, SNX22, BLOC1S2, HOPX, SSBP2, SFPQ, SLFN12L, MYL12B, STX7, ARHGAP24, CSGALNACT2, PPP1R15A, NINJ1, LDHB, GATA3, PAPOLA, PPIB, GSTP1, SLC25A6, PCMTD1, PRDM2, PRF1, BOD1L1, DSTN, PAX5, LAPTM5, NUCB2, SELENOH, VIM, NAP1L4, RNASET2, RBMS1, PIKFYVE, SH3BGRL3, ELOB, TPD52, ITPR1, CHCHD10, CLMB, RNGTT, CAPN2, CASP1, RP9, EMB, PPP1R18, PTPN7, LIMS1, SYNE1, SYNGR2, TSPAN13, SEMA4D, ODC1, DHRS7, STK17A, PTPN1, FTL, TRIM38, CTSW, UPP1, ATP2B1, RAB5IF, MYDGF, YBX3, YWHAZ, TESC, TBC1D1, CD24, CD52, DGKD, NCOR2, ACTG1, TXN, JPT1, GLRX5, FCER1G, RERE, TPT1, MDFIC, TMA7, SRGN, PRMT2, MOB1A, RHOC, PDE4B, STIM2, WNK1, MGAT5
